Paper: PMC6139658
Source: Rummagene, which extracts columns of genes from supplementary tables. Genes are given as human symbols even where the study used another organism, and not in the table's order.

Column: TableS8.xls-new_sheet-Table_S8_Full_DisGeNET_analysis_of_transcripts_comprising_Signature_2
Caption: Table S8: Full DisGeNET analysis of transcripts comprising Signature #2 - .xls (7 MB)
Genes (104): ACTG2, ADAM8, ADRA2A, AGR2, ALDH1A3, ANXA11, ASF1B, ASPM, AURKA, BASP1, BIRC5, C1QB, C1QC, C3, C3AR1, CAPN9, CCL1, CCL11, CCL17, CCL2, CCL24, CCL7, CCL8, CCNA2, CCNB2, CCR5, CDC20, CDCA2, CDCA3, CDCA5, CDCA8, CFB, CH25H, CHAD, CHIA, CKAP2, CKS1B, CKS2, CLDN1, CXCL10, CXCL9, DKK3, DOCK2, DOK2, E2F7, ECT2, EGR2, ENTPD4, F10, FCGBP, FCGR2B, FCGR3A, GADD45G, GATM, GINS1, GSTO1, HELLS, IL4I1, INCENP, ITGAX, KCNE3, LIG1, LPXN, MAD2L1, MCM3, MCM5, MID1, MKI67, MLPH, MMP12, MRC1, MUC5AC, MUC5B, NF1, NNT, NUSAP1, OLFM1, PBK, PIGR, PLA2G4C, PTGER4, RAB3IL1, RAD51, REG3G, RRBP1, RRM2, SCIN, SEPTIN3, SLAMF8, SLC26A4, SLC5A1, SLC7A2, SMC2, SOCS1, TFF2, TFPI2, TIMP1, TK1, TOP2A, TUBB6, UBE2C, UHRF1, VCAM1, VRK1

Column: TableS9.xls-new_sheet-Table_S9_Full_DisGeNET_analysis_of_transcripts_comprising_Signature_3
Caption: Table S9: Full DisGeNET analysis of transcripts comprising Signature #3 - .xls (4 MB)
Genes (39): ACAP2, ADARB2, BCL2, BICC1, CD96, CTR9, CUBN, DCP1B, DDB2, DHX15, DMXL1, DNAAF4, EFCAB3, FGF13, FKTN, HBB, HBS1L, HFM1, ITGAV, ITPR2, LAMC1, LRIG3, LYZ, MBNL1, NUS1, PARP14, PDE3A, POSTN, PTPRT, RNASET2, RNF180, SACK1B, SCGB1A1, SLC26A4, SLC9A8, SPEF2, STAU2, WARS1, WDR17

Column: TableS6.xlsx-Sheet1-Table_S6_DisGeNET_analysis_of_Signature_3; TableS3.xlsx-Sheet1-Unnamed_4
Caption: Table S6: DisGeNET analysis of Signature #3 - .xlsx (11 KB)
Genes (27): ACAP2, ADARB2, APCDD1, BICC1, CD96, DCP1B, DHX15, DMXL1, FGF13, FKTN, GCC2, HBS1L, ITGAV, LRIG3, MBNL1, PARP14, POSTN, PTPRT, SACK1B, SCGB1A1, SHOC1, SLC26A4, SPEF2, STAU2, STRBP, UBP1, WARS1

Column: TableS6.xlsx-Sheet1-Unnamed_4; TableS3.xlsx-Sheet1-Unnamed_5
Caption: Table S6: DisGeNET analysis of Signature #3 - .xlsx (11 KB)
Genes (17): BCL2, CTR9, CUBN, DDB2, DNAAF4, EFCAB3, HBB, HFM1, ITPR2, LAMC1, LYZ, NUS1, PDE3A, RNASET2, RNF180, SLC9A8, WDR17

Column: TableS7.xls-new_sheet-Table_S7_Full_DisGeNET_analysis_of_transcripts_comprising_Signature_1
Caption: Table S7: Full DisGeNET analysis of transcripts comprising Signature #1 - .xls (3 MB)
Genes (51): ADGRE5, AGA, ALAS1, ALOX12, BCKDK, BMP3, CHCHD10, COQ5, COQ9, COX4I2, CYB561, CYC1, DUSP10, ECSIT, EGLN1, F5, FLT1, FRAS1, GALNT14, GMPR, GNB3, HIRA, KCNH6, L2HGDH, MAPKAPK2, MCM7, MMP17, MTFP1, MYCT1, NAF1, NFIX, NRGN, OMP, PDE4A, PDK2, PDLIM1, PEX26, PHLDA3, PPARGC1A, REEP6, RGS10, SGSH, SLC25A11, SLC41A1, SLC6A19, SMPD1, TUBB1, UNG, VEGFB, VSIG2, YBX2
